Source: Rummagene, which extracts columns of genes from supplementary tables. Genes are given as human symbols even where the study used another organism, and not in the table's order.

Genes (31): GCK, CISD2, PDX1, HNF1A, DCAF17, PPP1R15B, ZBTB20, PIK3R1, HNF4A, DYRK1B, CEL, NEUROD1, GATA6, ZFP57, KCNJ11, LMNA, INS, PPARG, POLD1, APPL1, HNF1B, SLC29A3, PCBD1, DNAJC3, GATA4, RFX6, INSR, AKT2, PLIN1, PAX4, TRMT10A
Column: DataSheet_1.docx-0-ABCC8
Caption: to screen for all coding regions including intron-exon junctions of 34 MODY genes ( **Supplementary Material Table 1**)  Click here for additional data file

Paper: PMC8498575
